Paper: PMC9305311
Source: Rummagene, which extracts columns of genes from supplementary tables. Genes are given as human symbols even where the study used another organism, and not in the table's order.

Column: fgene-13-917150.nxml--Gene_Name
Caption: analysis showed that these CSRs were positively associated with the high TMB in LUAD (**Table 1**)  Correlation of CSRs with Risk_Score and TMBCorrelation (spearman)AURKBBIRC5BUB1BUB1BCCNB1CCNE1CDC20CDC6CDCA2CDCA5CDCA8CDT1CENPECENPFCENPKDLGAP5EME1ESPL1FAM83DHJURPKIF14KIF18BKIF23KIF2CKIF4AKIFC1KNTC1MAD2L1MKI67NCAPGNCAPHNDC80NEK2NUF2NUSAP1OIP5PLK1PRC1SKA1SKA3SPAG5SPC24SPC25TOP2ATRIP13TTKUBE2CZWINT
Genes (48): AURKB, BIRC5, BUB1, BUB1B, CCNB1, CCNE1, CDC20, CDC6, CDCA2, CDCA5, CDCA8, CDT1, CENPE, CENPF, CENPK, DLGAP5, EME1, ESPL1, HJURP, KIF14, KIF18B, KIF23, KIF2C, KIF4A, KIFC1, KNTC1, MAD2L1, MKI67, NCAPG, NCAPH, NDC80, NEK2, NUF2, NUSAP1, OIP5, PLK1, PRC1, SACK1D, SKA1, SKA3, SPAG5, SPC24, SPC25, TOP2A, TRIP13, TTK, UBE2C, ZWINT
